Gene lists read by software from the paper's tables and supplementary files (Rummagene). Names were converted to human gene symbols, whatever the organism studied; row order is not kept.

Genes (41): STAT3 STAT1 CD68 IL13 KIR3DL2 CCR7 CD163 CD8A IRF5 FOXP3 CD86 CD79A HLA-DPB1 HLA-DRA BCL6 MS4A4A CD2 CD8B KIR3DL1 CCL2 CCR8 KIR2DL4 GZMB KIR2DL3 HLA-DQB1 HLA-DPA1 IL17A VSIG4 IL10 CD3D IL21 CD3E GATA3 KIR2DL1 CTLA4 STAT5A CD19 LAG3 STAT6 STAT5B STAT4
Column: Table_1.docx-0-Gene_markers
Caption: cell markers in KIRC, after adjusting for the purity in the TIMER database ( **Supplementary Table 1**)  Click here for additional data file

Genes (10): MS4A4A CD163 CD68 IRF5 VSIG4 IL10 OCA2 CCR7 CCL2 CD86
Column: fimmu-14-1114572.nxml--Gene_markers
Caption: of 14 immune cell indicators correlated significantly with PIK3C2A expression in renal tissues ( **Table 3**)  Correlation analysis between PIK3C2A and gene markers of immune cells in GEPIANormalPCCL2CD68IL10INOS (NOS2)IRF5COX2(PTGS2)CD163VSIG4MS4A4ACD86CD115 (CSF1R)CD66b (CEACAM8)CD11b (ITGAM)CCR7

Paper: PMC10098324
